Gene lists read by software from the paper's tables and supplementary files (Rummagene). Names were converted to human gene symbols, whatever the organism studied; row order is not kept.

Genes (5): CYP11B2, KCNJ5, CALN1, HTR4, VSNL1
Column: fendo-13-808331.nxml--Gene
Caption: visinin like 1, CALN1 (encoding calneuron 1), and HTR4 (encoding 5-hydroxytryptamine receptor 4) ( **Table 2**)  DEGs between APA and CPAlogFCCYP11B2VSNL1CALN1HTR4KCNJ5

Genes (365): PARPBP, SIGLEC8, PDGFD, RBKS, IFITM10, PHYHIP, CALB2, CDHR1, STARD10, CAMK1, DPF1, CHST2, POLQ, EPHX1, EPHX2, TKFC, DLG2, NGEF, ENTREP2, DHCR24, ABCC3, MKI67, LACTB2, IGFBP5, CAT, DEPTOR, KCNE4, BRME1, BABAM2, HEY1, NR1H4, LINGO1, PPARGC1A, AMDHD1, RDX, AVPR1A, KCNK15, AOX1, BRIP1, TCF19, CACNB3, GATA6, ASF1B, GPX8, DEPDC1, DDC, OSBPL6, ABCB1, CNTFR, CNTN1, KIAA1549L, MYOM1, SCN7A, LURAP1L, PLCXD3, ALAD, HJURP, FADS2, HSD17B8, TSPAN18, APOE, MCOLN2, DNER, PCDHB5, ANLN, MYZAP, SHC3, DLGAP5, PTGDS, STMN2, GLRB, MECOM, SLC37A2, CLDN15, PCDHB6, SHROOM3, LMNB1, IGSF10, HSPB6, ZDHHC23, PCDHGA1, PPP2R2B, PEX39, TIGIT, CDCA7, SLC44A4, UCHL3, HSD3B2, RTKN2, ZNF367, CENPI, CT55, HIF3A, TM7SF2, MRPL49, PDLIM3, KCTD14, RECQL4, PPFIA4, CKAP2L, MYBL1, CENPF, ACAT1, NEB, HOXA5, LPAR2, DCN, CBX2, CYP27A1, CERCAM, ISM1, SPEG, KIF4A, EXO1, ZWILCH, DNAI3, PTH1R, CIMIP2B, PHACTR1, PCDHB12, ALAS1, PCDHB2, HOXA7, VPREB3, EDNRB, STON1, MAP3K5, NALCN, GADD45G, HEPH, CDC6, TSPAN5, DAPL1, GSTA4, VEPH1, KCNQ1, PGM5, BRCA2, MAD2L1, PCDHB8, STEAP4, KCNN2, SMOX, DIAPH3, KIF18A, GIPC2, ADAMTS6, MC2R, NXPH4, SLC30A2, TNFSF9, MYO7A, CACNA1A, PACSIN1, GRID2IP, CBLN4, AAMDC, FIGN, CYFIP2, CTNNAL1, TSHZ2, SCN8A, AADAC, CDC25C, MAGED4, TFF3, CITED2, TWIST1, DUSP26, RET, SLC6A6, LIN7A, FAM167B, RERG, WSCD2, KLHL4, MAMDC2, PGAP4, MACROH2A2, VTN, CXCL3, FANCI, TROAP, RAP1GAP, CDK1, LUZP2, SYT12, PAPSS2, BMAL2, CKB, IL17RD, NPY1R, GSTA1, CHAC1, TESC, EPHA3, ESR2, WFDC1, CYB561A3, TMEM252, PPP1R3G, LRRN4CL, ERV3-1, CYB5R5, TMSB15B, C7, ACAN, CREG2, SHCBP1, CYP17A1, ADGRL2, IGSF11, AK7, FOXM1, TNFRSF14, GMPR, CTSF, NTM, KIF11, PFKFB4, CD9, GPM6A, FMN2, LRRC38, MRAP, POSTN, LGI3, LRP12, AMH, MAPK8IP1, ADAMTSL3, COQ8A, CLMN, FBLN5, TMEM200C, GPX3, ABRACL, TPBG, PCDHB16, CNKSR2, CYP11B1, IQGAP3, VDR, AS3MT, GATM, KCND3, ADAMTSL2, TPX2, ENC1, KIF14, AKR1B1, ALDH1A1, SLC25A43, CCDC150, PCCB, NCAPG, RHPN2, HAS1, RACGAP1, PEBP1, RARRES2, UNC13A, STC1, TRAPPC6A, GRAMD1B, PKMYT1, PCLAF, CSDC2, FMO2, HMGA2, DEPDC1B, SLC6A9, SKIDA1, KIF17, KIF20B, CLEC3B, HPD, SLC40A1, CPT1A, ARHGEF19, CDH6, CRHBP, GJC1, NR2F1, CCNA2, CES4A, ASPM, DNASE1L3, LRFN1, NDRG2, SNTB1, GSDMB, INMT, DTL, TST, RRM2, ADGRV1, BEGAIN, CTSD, GJA1, FREM2, VIPR1, NEK2, ADH1B, CENPU, BUB1, CORO2A, CYP4B1, GINS2, EEF1A2, ESPL1, NKAIN1, SRCIN1, SPC24, KIF18B, ARHGAP11A, CLIC5, EREG, XRCC2, HDHD3, ASGR1, RSPO3, TOP2A, CENPK, MGST1, KIF20A, SUSD2, SGO1, ELOVL4, SYTL5, CYP11A1, KIF23, RNF208, KREMEN2, TUBB2B, SAT2, GAS2L3, TMEM179, MMP16, TRARG1, DAAM2, ATP8A1, FAM81A, PDPK1, CDYL2, CENPH, KNL1, MBOAT2, HELLS, SGSM1, CENPE, KIF15, KCNG1, CDKN1C, MOXD1, DIRAS2, WNT11, PHLPP1, PBX1, ECHDC3, CCNB2, RALYL, ST6GALNAC5, FRMD5, MGAT5B
Column: Table_2.xlsx-Supplementary_Table_2-Supplementary_Table_2_Differential_expression_analysis_between_ACC_and_APA-CPA
Caption: alpha, and MAD2L1 (encoding mitotic arrest deficient 2 like 1) ( Table 1 and **Supplementary Table 2**)  Click here for additional data file

Genes (322): SUSD2, BUB1B, HELLS, TM7SF2, GPR137C, FMOD, NEFL, TMSB15B, SYTL5, PTCHD4, AMDHD1, FBLN1, RTKN2, HEPH, RADIL, PLCXD3, VIPR1, IFITM10, CCNA2, RHPN1, COL16A1, CNKSR2, AP1S1, FAM81A, CIP2A, MND1, WNT11, KIF20B, PLAC9, ATP8A1, MAP3K5, VDR, ABCC3, RIPOR2, MGST1, PCDHB6, KCNG1, CPT1A, RHPN2, SEL1L3, RALYL, SLC6A6, SPC24, RSPO3, NR2F1, TXNIP, NCAPG, CYP11B1, HMGA2, HTR2B, MC2R, BCAS4, IL1RAPL1, GLDN, SYNPO2, PODN, GIPC2, TKFC, PLB1, DTL, KNL1, SLC40A1, PTGDS, SRPX, SPP1, CYP1B1, RMI2, SGSM1, GNA14, KCND3, TMEM54, SHCBP1, FOXM1, NTRK2, CBLN4, TOX2, PHLPP1, CYP27A1, FAM171A1, MCOLN2, RRM2, NEB, MMP16, CSDC2, FAXC, GPC3, IDH2, MRAP2, CYP4B1, NMUR1, WDR62, INMT, HSPB6, DLG2, RPL39L, CCNB2, SIGLEC8, CENPF, MYO10, PAK3, C1QTNF1, GAS2L3, ADAM33, FNDC5, PTTG1, ABCA6, NEIL3, KCNQ1, ABCA9, SNAI2, SHE, KIF18A, GLI1, LRRK2, PLEKHG4, KIAA1549L, PBX1, VGLL3, SLC44A5, GUCY1A2, CIMIP2B, FANCI, MYO7A, ALDH4A1, CRHBP, IDO1, PRC1, TNFSF9, MOXD1, MKI67, FBLN5, ISLR, FANCD2, MS4A4E, UBE2C, PC, PPP2R2B, DIAPH3, FAXDC2, DUSP26, MPP2, GSTO2, CKB, CDC25C, HSPB1, TNFRSF14, TTC39A, LRP12, PPDPF, TWIST1, ERV3-1, GJA1, FIBIN, FMO5, NEIL1, GATA2, FAM177B, SPON1, SLC30A2, PCDHB16, MELK, PRELP, KIF11, SSC4D, GSTA4, ADH1B, FRMD5, KIF14, SETBP1, GRID2IP, FABP5, FIGN, CENPH, LUM, SLC37A2, LRRN4CL, ASF1B, TPX2, ADAMTS6, PROB1, CLMN, PCDHB8, CENPK, ATAD2, CTNNA3, LDLRAD4, RECQL4, TCF21, WFDC1, SYPL2, HSD3B2, MSX1, CACNB3, GPX8, GCOM1, PTCH1, DAPL1, PCDHB5, SLC16A4, KIF17, IL17RD, ST6GALNAC5, GPX3, GGH, ABRACL, GRAMD1B, SPON2, UBE2S, DEPDC1B, TOP2A, DHCR24, ULBP2, PPFIA4, PCLAF, AEBP1, DNASE1L3, CXCL12, SPRED3, DCN, OGN, CCNB1, MACROH2A2, DPT, NKAIN1, PTH1R, BUB1, KCNK15, NELL2, UNC13A, SMC4, CLSTN2, ADAMTSL3, GJC1, STEAP4, SLC9C2, NPY1R, TPBG, FRMD3, MBOAT2, IGSF10, DNER, CLEC3B, SMOC2, IGFBP5, TUBB2A, CBX2, SCUBE3, PARD6A, IGSF11, KIFC1, P4HA2, IL33, NALCN, ITIH4, SLC26A4, ANLN, PIK3IP1, RAD54B, PKMYT1, MATN2, FMO1, CYBRD1, ECM2, ALAD, SLCO2A1, ALOX15B, NAALADL2, SCN2A, CDH18, CORO2A, CENPE, ELOVL4, CNTN6, NBPF15, CHAF1B, CDCA2, STON1, MAD2L1, HPD, SVEP1, RAP1GAP, RNASEH2A, MYBL1, CDK1, RAD51AP1, MAMDC2, PDGFRA, SCN8A, GABRB2, SULT1E1, CRLF1, NPY5R, FMO2, ENC1, LMNB1, BRIP1, SLC6A9, PACSIN1, ZNF774, TMEM200C, FOSL2, FANCB, SACK1D, CECR2, GPRIN1, ESR2, MFAP4, PTMS, LIN7A, DEPTOR, GINS1, ZDHHC23, CNTN1, LGI3, AOX1, SMOX, ASPM, ARHGEF19, CDKN1C, ADGRL2, PBK, MCM10
Column: Table_2.xlsx-Supplementary_Table_2-Unnamed_4
Caption: alpha, and MAD2L1 (encoding mitotic arrest deficient 2 like 1) ( Table 1 and **Supplementary Table 2**)  Click here for additional data file

Genes (228): FDPS, RAB17, KCNQ2, XPNPEP2, SHB, MLIP, SCG5, PHOX2A, LUC7L2, PRSS35, SOCS3, EFEMP1, TAC1, FATE1, GNG4, MSI1, RGS7BP, TCF23, COLGALT2, PRRG3, PDCD1, RAET1G, ACVR1C, RAB3C, CYB561, SYT4, TSPAN13, LRRC2, RGS9BP, ADD2, IFITM1, TFAP2B, ST8SIA3, SFRP5, CHRNA3, RGPD5, CH25H, AR, C4B, KCNH5, CAB39L, SNCAIP, SHISA3, ZBP1, MCTP2, MVK, KY, BCL11B, TMEM26, RET, SLC4A11, CRHBP, EN1, RGS4, DIO3, PRR15, VSNL1, PITPNM3, SEMA3D, KCNJ15, SMOC1, LEFTY2, KCNT1, RIMBP2, PSG6, CPNE7, SCUBE1, TMEM130, F2RL3, GRM3, RELN, ALDH1A2, VTN, NAGS, OASL, LIPG, POF1B, CHD5, PTGFR, CP, HPCAL4, ZNF676, POMC, GSTA1, HMGCS1, DPP6, ADCYAP1R1, SSTR1, KCND2, TFR2, LUZP2, NLGN3, DNAH5, H1-3, ABO, ZNF536, ACAT2, CPLX2, MYT1L, COL4A3, ADAMTS4, NEFM, SPMIP5, LDLR, PCSK2, USH1G, CLGN, DPEP1, MGP, ALDH1A3, CADM2, C4A, VWF, NSG2, MFAP5, FHIP1A, NPTX1, GRIA2, PPP4R4, SGIP1, SLAMF8, GABRG2, ARG2, SCG3, CACNA1B, FCN3, ARFGEF3, COL4A4, CCL21, FANK1, SLC2A12, CTNND2, BMP7, FAM169A, IGFN1, DGKB, CPXM1, DBH, SOWAHB, NRG1, PRRX1, GOLGA8N, SQLE, TPD52, SLC6A2, CLRN1, CXCL14, GRID2, MSMO1, CDO1, SEC14L6, CYP51A1, ANXA3, INPP4B, PNMT, MAP2, GRIP1, MVD, COL6A3, PCDH9, ANK1, GPR137B, NNMT, SNAP25, CHGB, PITX1, THRB, MAP3K21, PHYHIPL, SLC35F1, ACOX2, PSG7, APCDD1, BAMBI, LIF, ITIH4, CCN5, SYP, SLC1A2, CALN1, CHDH, ENPP3, ELOVL7, COL9A2, SLC6A17, CD2, SPOCK3, PAPPA, THY1, NTNG1, CADPS, EBP, KSR2, SLC24A2, PCK1, FSTL5, CXCL2, DRC11, PRKCQ, TNFSF13B, KCNJ5, ZDHHC19, FST, ACSL6, SRRM4, PCSK9, PTGDS, ADAMTS15, SERPINF1, USH2A, SCG2, RIMS1, SERPINF2, VSX1, PNPLA3, MEGF10, CCBE1, PPP1R3C, HTR4, TBX20, CLEC4M, STC1, ATP10A, FBLN2, CYP11B2, SLC24A3, PTPRN, CACNA1E
Column: Table_3.xlsx-Supplementary_Table_3-Supplementary_Table_3_Differential_expression_analysis_between_APA_and_CPA
Caption: CALN1 (encoding calneuron 1), and HTR4 (encoding 5-hydroxytryptamine receptor 4) ( Table 2 and **Supplementary Table 3**)  Click here for additional data file

Genes (191): PLA2G4D, ALDH1A3, NLGN3, LIPG, PDE5A, CACNB2, SEMA3D, SNCAIP, EN1, CSTA, PKP2, LAMC3, ISYNA1, TAFA4, LEFTY2, CHDH, SOCS3, INPP4B, KCNK1, SLC2A5, USP2, CLGN, SSTR1, CPXM1, PLAAT1, ANK1, FRY, ADAMTS4, ATP10A, ADAMTS15, SEC14L6, CTNND2, CYB561, HS6ST3, HBB, REG3G, PAPPA, LRRC2, ALDH1A2, S100A10, CPNE7, ALPK3, DAB2IP, APOC1, DNAH5, SHISA3, CMTM8, FANK1, TFAP2C, SEMA3A, LMOD1, SERPINF1, LDLR, C1QTNF4, LUZP2, NRG1, ITIH3, C4B, ENO2, SPMIP5, LEF1, WNK2, GPR137B, ANKRD29, ABCC6, HTR4, DAPK2, PPP1R3C, DIO3, FHL1, ITPR3, CYP11B2, WFS1, ARG2, CLMP, MT3, CXCL2, LAMB4, SLC7A1, MEGF10, EFEMP1, ATP2B3, PITX1, PLXNA4, F13A1, CAB39L, DUSP26, COL4A3, SNAP25, ILDR1, MSI1, WNT4, MCTP2, PDE4A, PRRX1, APOLD1, PTGFR, TFR2, KIAA1210, SIX1, CP, TPD52, DCLK1, NPTX1, AR, CCL13, VAT1L, MLIP, CHL1, RGS7BP, LOXL3, SULT1B1, MAP3K21, ECEL1, ITIH4, FHL5, KCND3, S100A9, DPEP1, GRIP1, LXN, RIMS3, GRIK2, MGP, LILRB5, PAPSS2, CCBE1, DRC11, CLEC4M, FADS6, PRRG3, KCNJ5, SERPINA3, THRB, SHROOM4, HACD1, CLRN1, SLC24A3, COL9A2, IZUMO1, MARCO, DGAT2, BCL11B, HOPX, KY, CEBPD, PHYHIPL, CPXM2, CXCL12, AMOT, EBP, VSNL1, FATE1, CALN1, FHIP1A, CYP51A1, TRAM1L1, ABO, SLCO4A1, BEST3, TSPAN12, RFLNA, FBXO2, FCN3, FREM2, PLA2G2A, HUNK, ZNF711, PLAAT4, NABP1, LIF, H1-3, CSRNP1, ACSL6, CXCL1, HMCN1, COLGALT2, TNFRSF19, RAB17, TAC1, CCN5, ST8SIA6, MICAL2, CGREF1, GBP5, SLC47A1, GPRC5C, NKD2, NNMT, LGR5, KCND2
Column: Table_3.xlsx-Supplementary_Table_3-Unnamed_4
Caption: CALN1 (encoding calneuron 1), and HTR4 (encoding 5-hydroxytryptamine receptor 4) ( Table 2 and **Supplementary Table 3**)  Click here for additional data file

Paper: PMC8850780
